Paper: PMC11878637
Gene lists read by software from the paper's tables and supplementary files (Rummagene). Names were converted to human gene symbols, whatever the organism studied; row order is not kept.

Column: vbaf026.nxml-Table_3-Gene
Genes (5): SPACDR, CASTOR1, EFCAB7, NBPF3, NUDT17
